Source: Rummagene, which extracts columns of genes from supplementary tables. Genes are given as human symbols even where the study used another organism, and not in the table's order.

Genes (1797): HPRT1 SCNN1G PITX2 SLC25A4 KIFBP CALCA RAF1 SH3TC2 SLC39A4 DES SNCAIP FGF10 BMP15 SLC22A5 COL8A2 GJB2 FANCE FOXC1 IRF1 NDN NOS3 KRT4 PLCE1 MTMR14 AK1 HR PTPN22 WT1 NSMF SLC25A38 SLC25A13 AK2 CSHL1 CPT1A B4GALT7 SLC4A1 EIF2AK3 LAMB3 DARS2 DSPP FOXF1 ELP1 GNAS TGFBR1 ADAMTS13 PCSK1 PROKR2 HPS6 TYRP1 SNRPN RB1CC1 CRTC1 FOXL2 DPYS TARDBP AIRE NIPBL MPL SLC29A3 SAR1B KLHL7 APOH TTF2 MPO MYO7A ERCC4 FGA SIX1 SLC3A1 HES7 IGBP1 FBN1 P2RX1 NAGA TRIP11 RAB39B TAB2 MYF6 QDPR TP53 TBX22 RUNX1 GCSH A4GALT IQCB1 NTRK1 COL1A1 LIPC SLC34A1 TNNT1 INSR PHKA1 ABCB11 KCNE2 CYP7B1 KCNQ4 CRLF1 HOXA11 THBD CRYAB UBE3A MAN2B1 CACNA1A LZTS1 SETBP1 NRL MMUT SHH UNC13D NUBPL SGCA PNPLA2 HLCS SNCA SPTLC1 TLR4 USF1 SRD5A3 WRN DBP ALDH2 GCH1 TBX3 ALG3 BDNF ECM1 FGFR3 RDH12 SLC6A19 SBDS GDNF CHRNB1 SOD3 CDH15 GDF3 HIBCH EFCAB13 AGT BLM IHH CLDN1 FTL ADRA2C ODC1 ALDH18A1 TBXA2R CYP17A1 PC ACADM CUL4B PLG SLC6A5 PPARG NDUFS1 PFKM SI GRN THAP1 PDHA1 SCO1 RAPSN ADGRG1 MPZ CHST3 AMH MC2R MYO1A ITGA2B BARD1 PTPN1 BMPR2 PSPH CTRC MSX1 CNGA1 SDC3 YWHAE PDC SCT GP1BB TBX5 FMO3 UBIAD1 VDR EDNRA STAT3 PRPH TACR3 RAD50 FCGR2B FHL1 APOE AQP2 VIPAS39 DPM1 CUBN MAP2K1 NPHS2 VPS13B TGFB1 HMGCL RPL5 FLNB GATA3 GUCY2D LDLR LIPH IRS2 SLC26A2 FOXE3 MAPT SERPING1 ALOX12B DHCR7 ITGB2 PTPN11 MVK ABCB7 AFP UROD SLC2A10 PYCR1 PANK2 ITGA6 ABCC8 OPN1SW KCNJ1 ALPL ANTXR2 GSN PNKP PAX6 BBS1 WNT10A MALT1 FOXO1 UNG PKD2 LHX4 PAXIP1 CRYAA G6PD RAG2 UNC93B1 OGG1 COL2A1 ESCO2 FGG NDUFV1 CHST6 LMX1B GSDME CASR HRG NAGLU PDCD1 SPATA7 GNE MAD1L1 C8B ABCC9 NR4A2 TACSTD2 CLCN7 KCNJ2 MAT1A G6PC3 P2RX7 DAD1 JAG1 FLVCR1 KRT81 WNK4 GDF6 PCDH19 PEX1 MESP2 ATXN10 JPH3 SLC19A2 CHEK2 SLC34A2 DGUOK TMEM91 TKT PTGDR PLA2G2A SLC27A4 SGCD NHLRC1 ZFYVE26 SNAP29 PSTPIP1 SPAST DYM ANG KHK NCF1 CRYGC ARL11 HTRA1 GPD1L MSR1 HBB FAS LDHA MAMLD1 PHKB IL10RB SEMA4A SLC12A6 C1S MCOLN1 NRTN GJC2 RP9 NOD2 DDIT3 FKTN EIF2B1 FTSJ1 MKS1 SFTPA2 DTNA CTNNB1 KCNA5 CLCN5 RFXAP NR0B2 TH HEXA IGF2 FBLN1 KCNQ3 SDHB CEBPE RAD54B RPS19 FOXP3 PKD1 NEUROD1 KCNE1 GDF5 KCNJ11 NDUFAF3 PTS ACHE MPDU1 NRAS COMP SACK1H MFSD8 MOCS1 RAD51 HPS4 FHL3 ELANE ITGB4 BCS1L MYO6 KRT14 PYGM SCGB1A1 GLI3 XPA FGD1 GLA GABRA1 ITIH1 MCM6 VANGL2 FMR1 LITAF AHCY SNAI2 HNF1A PLA2G7 ATP8B1 AGTR1 BAX APOA1 HGF MS4A2 BCHE PMM2 SIX6 GUCA1A TTPA IKZF1 FA2H RAC2 ALG8 TSHB FOXP1 FOLR1 ALDOA ELAC2 SCD DNAH5 NLRP3 PDE6A CCR5 PAX8 PROP1 TRPS1 SLC5A5 GABRD ADA PHKG2 RNF6 TSC1 GDAP1 AANAT OXCT1 LCAT TSC2 FANCC SEC63 PRKAR1A GBA1 LBR RAB3GAP1 OBSL1 ACAD8 MED13L MTHFR NET1 MARVELD2 PHOX2A L1CAM AR GRIA3 ARFGEF2 CNTNAP2 CFH FGF23 DHODH CP PCNT BUB1B BRCA1 PQBP1 TPP1 PUS1 GNPTG GPC6 FRMD7 ATR F2 GFI1 SLC4A4 GLE1 TOP2A FGFR4 ABCD1 GABRG2 ADD1 PRKCSH OFD1 FANCB ATP1A2 LHCGR RPS6KA3 F13A1 C1QC VANGL1 PTEN INF2 GJB4 GRK1 NCSTN ABHD5 LAMB2 IFNGR1 CTSC FANCM EXT2 ETFA FERMT3 MCCC1 PDHX SYP TG SGCE ENPP1 FANCA ENAM DHCR24 CD3E STAT1 CHMP4B GHSR ADCY10 SLC26A3 GNS CD8A MEF2A INVS KCNQ2 ZAP70 PDE6B NF2 EFEMP2 GJA8 SIX3 MLYCD GCM2 BUB1 NCF2 NTRK2 REN CA2 PRF1 PLOD1 SLC25A15 ABCC6 IFT80 KLF6 PMS1 KLKB1 LPP IL12RB1 COL4A4 STAR SUCLA2 CAPN3 HBA1 MRE11 FSHB MYL3 CDH1 C9 FLT4 SLC40A1 WNK1 XPC IL7R TCOF1 IL13 ARHGEF12 TRPV4 ESR1 TNFSF4 CCKAR GEMIN2 COL5A2 NECTIN4 NDUFA1 SLC2A9 CAV3 RPE65 KLK4 FH NHERF1 UPF3B KIT FRZB AGPAT2 PIK3CA ELOVL4 MUTYH IRS1 SCN1A HSD17B3 SELP MID1 PEX12 TRMU NSD1 TNFRSF1A FRAS1 MNX1 GDF1 POU4F3 EFEMP1 C6 MTHFD1 F10 BCKDHA GDI1 ADAMTS17 DNAI2 MYO5A IDH3B ST14 SCN4A ERCC5 COLQ SLC17A5 MTRR BEST1 SOD1 UPK3A MCPH1 GLDC ABCA12 GGCX HSD3B7 IL10 GJB1 DMPK SOS1 RAI1 ABCD3 ALS2 NF1 TGFBI SLC7A9 CPOX SALL1 CD3D APTX PEX6 BRIP1 APRT LDHB IGFALS WASHC5 TCN2 RETREG1 KRT18 C5 ATP6V0A2 FCGR1A TNNI2 ZBTB16 SERPINA6 SERPINA3 KRT10 MYH3 DSG2 CA4 B4GALT1 AQP1 TSEN54 MAP3K8 REEP1 SIX5 NDUFS6 SCN5A PHGDH AAAS AHI1 SCN3A ING1 CLN5 ME2 ALG1 SLC45A2 MECP2 NDP VSX1 GNAT2 GJB3 CDKL5 PSEN1 CHRNE ALB CEMIP EN2 SPG21 IGF1 NDUFS4 IFNGR2 SOST PCCB EPHX2 PEX14 IVD SF1 IMPDH1 EFNB1 GHRL DBH ATXN2 SUFU GATA1 PKP1 EYA1 VPS33B CBLIF CBL WNT4 BIN1 PTCH2 LTBP2 BCL10 SERPINI1 SOX3 KRT86 MSH3 LIM2 MYH14 NOTCH3 EPAS1 PPARGC1A HFE KCNE3 POU3F4 ETFB SLC2A4 PITX3 ATP2B2 EHMT1 SERPINA10 SLC6A3 SMAD1 DDC XDH FLVCR2 RASA1 CRB1 ACTC1 EIF2B4 PIGA FBP1 MYOT MLPH SLC25A22 POLG RUNX2 SYN2 SPTBN2 HAMP PML SAT1 FOXG1 PHOX2B MCCC2 ITGA7 PAX7 SLC35C1 IGF1R SLC16A1 KRT16 SH3BP2 FSHR TLR5 SERPINA1 LRPPRC MYBPC3 HSD17B10 ACSL6 SLC22A12 NEXN RDH5 THPO CHST14 APC TMIE TLR1 SERPINE1 PTCH1 ABCB4 RPS26 ABAT MAP2K2 LCA5 WNT3 NAGS EVC2 HADH HNF4A CYP4F22 SALL4 TGFBR2 CDKAL1 COG7 LGI1 TNNT2 SH2D1A SRC SPRED1 COL18A1 TRIM24 GCDH PRKAG2 TSHR NPR2 PEX10 SERPINC1 RAD51C CTH PAX9 TMC6 RHO GNB3 PEX7 PDGFB KRT2 DNMT3B PEX19 GBE1 MYH6 IL12B PAX4 HBA2 PSEN2 COL7A1 ALOX5 NODAL DIAPH2 CANT1 LYZ SDCCAG8 MATN3 EPHX1 DRD2 RNASEH2B PDGFRB PCCA RGS9 NSDHL FECH ATN1 ATP6V1A JUP COQ2 RAB7A NR5A1 MC3R NKX2-1 CLN6 HESX1 GIP LCT KLK1 CHIC2 SDHA SFTPB CACNA1S NECTIN1 KL PMS2 HTR2A FOXRED1 PIKFYVE OTOA ADGRV1 EDA ATPAF2 CD209 FUT2 ASPA TBX19 UMPS MBL2 MET CASP8 ACVR1 MINDY4 KCNA1 PMP22 MANBA CREBBP SIAE DTNBP1 AP3B1 ACSL4 TCAP STRC RAB27A PDCD10 AKR1D1 PDX1 CYP19A1 EPOR CRYBB2 DUOX2 BLMH KCNJ10 RSPO1 CYP1B1 MR1 CYP4V2 NR0B1 EXT1 MYCN GAMT TAT TMPRSS15 GABBR2 CPT2 ZIC3 RPIA KRAS SYN1 ISCU SCARB2 PHB1 PKHD1 ADRB2 ACADVL TGIF1 NBN COCH POMT2 ATP7A GOLGA5 SSTR5 COL11A1 ABCC2 CHRNG ZEB2 SPINK1 POR ATXN7 NT5C3A AMHR2 KRT12 SUOX GJB6 KIR3DL1 PAX3 TNNC1 VKORC1 MCFD2 PTPRQ IL1RN KCNV2 HCCS TSPAN12 SCN1B SLC25A20 ALAS2 AQP3 ARHGEF6 SCNN1B GPC3 CRYGD NEU1 ETHE1 EDN3 ALX3 MMAA LRAT MLH3 TTF1 BAAT CFTR KCNJ12 PROM1 COL5A1 CHIT1 NPC1 FANCI ICOS APOC3 TPMT ENG ZMYM2 BPGM MASP2 PON2 STAT5B SLC7A7 WNT7A GABRB3 NPHS1 KRT6A ABCG5 ATP7B RPS24 PAK3 RPGR TNFRSF11B SMN2 F5 PRG4 PCARE TFAP2B IGF2R DCX HOXA1 LIG4 HPGD TNFRSF13B F13B HPS3 AXIN2 KRT9 HK1 HMOX1 NUMA1 DNAI1 TF CYBA AFG3L2 ALX4 NPHP3 COX10 TSG101 IL1RAPL1 APOA5 EMX2 EPB42 G6PC1 HOXD13 DLAT HPS1 L2HGDH RYR2 ACTA1 RP2 TUBA1A CIITA PHKA2 PEX16 UQCRB CYB5R3 BMPR1A TEK MMP3 NUP214 MN1 LOXL1 CLCN1 CHRNA4 LHB ARHGAP26 P2RY12 PLA2G4A HEXB CD59 FOXE1 SGCB ARX HAX1 RELN ZDHHC9 CHRND PALB2 TECTA OCA2 HSD17B4 DNAAF1 SDHC MEFV COL3A1 PTPRC PSAT1 KDR EVC IRAK4 ATP6V1B1 AGTR2 CD40 GM2A MYH9 APOC2 SOX2 MSH2 ETFDH ADH1B NDRG1 TWIST1 NDUFAF5 SLC12A1 PTPRJ SLURP1 ERMAP ACTA2 PRPF31 AIP ITIH4 RFXANK INPP5E RS1 SMC1A CDK4 C1QB FOXC2 NAT1 NQO1 CLN3 CTSA GJA3 RETN EFHC1 BCOR TNFRSF11A TPM1 PAX2 NEUROG3 GPD2 COL9A3 ACVR2B GNPAT NPM1 TBP SLC35D1 MYOC SPINT2 PLN GJA1 EIF2B2 BBS5 GALNT12 CTSK BRWD3 MTMR2 IL1B MAPK8IP1 MRAP PRPF8 TAFAZZIN NOG PTH1R CABP4 PDGFRA SAMHD1 CHRNB2 OSMR IFNG SLC25A19 PCSK9 TPI1 CACNA1F RAG1 SACS FXN GCLC MIP DRD4 SIM1 KIRREL3 PON1 ATM S100A4 SERPIND1 CST3 CYP27B1 EPM2A ALG9 EGFR FLNA LDB3 TMEM216 CACNA1C IL2RG RGR AGA TOP1 CD3G KIF5A TMC1 PPIB OPN1LW SUCLG1 RAP1GDS1 UMOD IDS TNFSF11 PORCN BRAF NOS2 CCND1 HTRA2 SLC2A1 MOCS2 TCIRG1 COL10A1 MITF DCLRE1C POMT1 SPTLC2 MTR NPC1L1 ERCC8 VLDLR HSPG2 SPR AGPS COL17A1 PRPF3 VEGFA LRP2 CD96 ADAMTSL2 MBTPS2 IDUA SMO SPG11 GLUD1 TREM2 RDX PEX3 PLAG1 SFTPC RXFP2 ATP6V0A4 KRIT1 CLDN19 ERBB2 VAPB TYR LIFR ACTN4 HPD GLI2 CLCN2 TULP1 UCHL1 SMARCB1 PRPH2 PDP1 CYB5A BLNK LHX3 ABCA1 EIF2B5 ACADS EGLN1 PRX ESPN FKBP5 KISS1R SCN2A EPHA2 LEMD3 WWOX BTK ECE1 BBS2 GHR ACE APP CAT GFAP FAH SLC26A4 ALK MCC GALNS CASQ2 KERA PDSS2 TMEM127 POMC WAS SIL1 MGAT2 WFS1 PRKN TDP1 PHF8 SEC23B KRT8 HSD11B2 GALT COL1A2 DYSF FIG4 ITM2B ATP2A2 HSPD1 SUGCT HPSE2 HMGCR ZNF711 FTH1 TINF2 SQSTM1 SMPD1 MMACHC DLG5 TOR1A KNG1 KRT13 SETX CD36 TMEM67 CYP11A1 MFN2 ASS1 NT5E MTTP XIAP TRAPPC2 TLL1 RP1 SEPTIN9 PIWIL2 CCN6 TYROBP CSRP3 CLDN14 SLC34A3 AKAP10 CUL7 ART4 HSF4 USH2A PRKCG KCNMB1 PPP1R3A EDAR USH1C NOTCH2 ACOX1 EGR2 SCG3 EMD BMPR1B LTBP4 COL6A2 GNAI2 GPI HOXA13 CSF1R RRM2B F7 SERPINF2 BSG DMP1 CTSD BCR BRCA2 FREM2 ZNF365 GALNT3 THRB CLRN1 GRHPR FCGR3A DLC1 SLC5A2 GCK CHM ABCB1 HSPB1 STXBP2 SGCG CD40LG CNNM4 YARS1 RYR1 MYC NEFH CPS1 ATXN3 CSF2RB HCRT ASL TFE3 RHAG PRNP DNASE1 PROS1 GP1BA MKKS PCM1 SNCB ATP13A2 RNF135 SLC6A2 PDE4D TPCN2 GC IL6 LMAN1 ERCC2 CYP11B2 LPL TK2 CCL11 SLC11A1 KCNQ1 COL4A1 CD55 PER2 GYS2 DCTN1 GMPS LGALS2 SLC1A3 SLC11A2 ACADSB CALCR SLC16A2 VCL HMGA2 F9 TRIM32 SURF1 SYCP3 CDC73 PPARA OCLN F8 GLB1 ROM1 COL4A3 RPGRIP1 COL11A2 RB1 STX11 FZD4 PTPN12 CFD KRT1 COMT GATA4 HPS5 PEPD CLCNKA NDUFS2 PSAP CBX2 AMT CPN1 RAD54L LMNA PAFAH1B1 FUS THRA SDHAF1 SC5D IL2RA CSTB ERCC3 ANO5 KRT5 OTC NOS1 GLMN PLA2G6 SMARCAL1 TRIM37 OCRL BBS4 SAA1 MC4R CYLD DIAPH1 HAL UCP3 PDE6C IRF4 CNGB1 ITPR1 BCL7A OPHN1 PEX2 SLC19A3 BCKDHB PLEC FLCN CNGB3 KLF11 PYGL CRTAP RSPO4 CLDN16 SH3PXD2B APOA2 DBT AKT2 UCP2 CXCR4 KCNH2 XK RBM10 LMNB2 LIG1 FOXI1 CRYM EP300 ALDOB ZIC2 VWF MMP1 ANK1 TSPAN7 TIMP3 NFKBIA CTDP1 COL4A6 TGM1 TRPC6 MYO15A NLGN3 IL10RA PHYH PRKCA MMP2 B3GLCT TAL1 TSPYL1 PLAU HSPB8 CRX ANKH PIGV TBXAS1 GYG1 DAZL CRYBA4 FERMT1 SOX9 PHEX PEX5 ROR2 ADAMTS2 BMP4 CRELD1 TBX4 CLN8 FANCD2 PDHB RNASEH2C MYO3A RECQL4 OPRM1 SGSH CEP290 ALDH4A1 NDUFS8 SBF2 EPB41 NPHP4 FGFR1 SLC2A2 NPC2 PTH KIAA0319 AMN STK11 ADRB1 MED12 UBR1 DLG3 DNAAF2 CD151 CXCL12 GRXCR1 PNPO SMAD4 CHMP2B PAH LEP ACAN TWNK PPOX TERT BCL2 OAT AICDA KIF1B DICER1 LRP5 ZMPSTE24 APBB2 HS1BP3 F12 SOX17 ZFPM2 TJP2 HADHB GNPTAB GUSB SCNN1A TTC8 SOX18 CA1 ATP1A3 MMAB UPB1 PRCC RNASEL GRHL2 PPM1D PDYN LEPR CTLA4 TIMM8A EDNRB DLX2 ALOX5AP TNNI3 WDR72 OSTM1 PROC ADRB3 ADSL ALMS1 CFP AIPL1 VHL RNASET2 CDK5RAP2 CACNB4 BFSP2 TAP2 ICAM1 HCN4 DDB2 PCBD1 COL4A5 GNMT GAA KEL TRHR MSH6 TRPM6 NHS NKX2-5 FASLG PGAM2 DSG1 ABCG8 TFAP2A SLC12A3 AVPR2 TALDO1 DHH GARS1 SPG7 COL9A2 CX3CR1 MXI1 COL6A3 ARNT DLD CYP27A1 ANGPTL3 GSS SAG NEB FKRP SOX10 CBFB SEPSECS TRIOBP WHRN FANCG DNM2 PGK1 FLT3 GABRA2 SDHD MUSK UCP1 CDKN1C MLC1 MPI CDKN2A FBXO7 ACAT1 DDR2 RFX5 H6PD AXIN1 OPTN TUBB2B CFI PEX13 SUMO4 MOGS MYLK2 SLC6A4 DPYD LYST DMBT1 HAVCR1 HTT RRAS2 FGF3 FUT1 GHRHR DRD5 DMD CHAT ATP2A1 FUCA1 TAP1 TMPRSS3 SRPX2 DCC EDARADD TTR CBS TP63 SLC5A1 NIPA1 MLH1 SERPINA7 ALG12 ACY1 ABCA4 MINPP1 LAMP2 FGFR2 COL6A1 MYD88 CD44 BCAM PINK1 MERTK PLEKHG4 ABL1 LRRK2 AMER1 RPGRIP1L POLH ARG1 GNRHR RET KCNMA1 SPTA1 LAMC2 CDH3 NDUFS3 FANCL ACVRL1 ACVR1B PABPN1 A2M TFR2 ASPM NYX COL9A1 GP9 JAK2 UROS PPP2R1B MEN1 MGP BBS7 IGHMBP2 IRF6 PRPS1 CHD7 MYO5B CYBB RBP4 SPART RAX GPR143 F11 IDH2 CHN1 ARL6 SPTB AGL ALDH7A1 DISC1 RSPH4A ERCC6 ARSB HMGCS2 XRCC3 AMPD1 PKLR CCL2 WDR35 TPO KLF1 ALOXE3 SLC22A4 DLL3 AGXT LARGE1 EIF2B3 BSND C3 CHRNA1 APOB IL4R ADAR STRA6 MSX2 PKP2 FBLN5 MYH2 C1GALT1C1 ASAH1 CPAP BSCL2 FBN2 POU1F1 LAMA3 HADHA ZFHX3 GLUL PROK2 BBS12 NR3C1 POLR1C VCP NR3C2 FGB EPHB2 NPHP1 TMC8 RBBP8 BACH1
Column: pone.0136300.s003.xls-Sheet1-Table_S1_The_list_of_essential_and_nonessential_disease_genes
Caption: and nonessential disease genes, respectively. These essential and nonessential disease genes are listed in **S1 Table**  The list of essential and nonessential disease genes.(XLS)  Click here for additional data file

Genes (108): GATA1 PABPN1 LEMD3 ALPL SOX10 NKX2-1 PDX1 ABCA1 JUP CXCR4 SALL1 KRT8 STAT1 EYA1 FGA PITX2 MC2R PSAP EXT1 LPL STK11 RUNX1 CACNB4 PCCA CYP11B2 NR0B1 GLB1 MYH9 GJB2 HNF1B SCNN1B P2RX1 AMN ALAS2 FGG ETHE1 PRKAR1A SMAD4 KRAS ASAH1 APOB ATP2A2 ACE APOE PTPRC WT1 FERMT1 UNG RASA1 FH FGF23 NOS3 TNFRSF1A ESR1 ACTN4 ATP2A1 PDE4D MEN1 PTEN EDN3 HMGCR LIPC CACNA1A FBN1 SMARCB1 PAX2 CFH HMGCL GPC3 MYF6 GLI3 GABRG2 COL7A1 HMGA2 MGP SOX3 GABRB3 AVPR2 VCP KRT10 MKKS TSC1 FGFR3 COL2A1 GATA3 L1CAM COLQ GGCX BMPR2 RBP4 APC CLDN1 PHEX ZEB2 RET FLT4 F2 TKT KCNQ2 REN DCTN1 SFTPB FTH1 SPINK1 F5 PAX6 PDGFRB SLC34A1
Column: pone.0136300.s005.xls-Sheet1-Unnamed_6
Caption: list of essential and nonessential gene-enriched diseases and their clinical severity is provided in **S3 Table**  The case fatality rate of human diseases enriched with essential and nonessential genes.(XLS)  Click here for additional data file

Genes (112): INSR PMS2 SLC6A4 DMD BTK ABCB4 LDHA LDHB TAP2 MYH2 TTF1 GSS PRKAG2 OFD1 ECM1 PQBP1 ALOX5 CSF2RB PDC IL13 COL8A2 POU1F1 NECTIN1 ABCG5 CAV3 MTRR PCCB SCN4A DNAI1 FCGR2A NAGA SERPINF2 NOD2 CETP ALOX5AP SPTA1 GLMN KRT18 FCGR1A MAPT SERPINA1 DYSF SLC12A3 TTR PNP MKS1 TPO GM2A EWSR1 SLC16A2 MBL2 HS1BP3 VWF MYOT PHKA1 PRNP SLC22A12 TNF TLR4 CST3 RGS9 TSHR TIMM8A MMP1 PPARA SLC5A1 PGK1 WFS1 CLCN5 CTSK BRCA1 FOXC1 SEPTIN9 IRF1 GEMIN2 TBXA2R TF SCN5A TG ATN1 HRAS LRP5 DKC1 DTNA CD151 ITGA2B PKHD1 KNG1 ABCC8 CP UMOD SQSTM1 ABCC2 MPL ALB EFHC1 TRIM37 MSH3 ELN APOA1 KRT1 BCS1L CUBN HR KIFBP FGB COL10A1 SERPINA3 XRCC3 GLUD1 NEU1 LMAN1
Column: pone.0136300.s005.xls-Sheet1-Unnamed_7

Genes (330): SERPINA3 HNF1A RETN COL8A2 PDX1 MSH2 RP1 NR3C2 CAV3 RYR1 FCGR3A SCN4A TUBB3 PRNP SCNN1B KRAS PTCH1 MBL2 ABCA4 PAX9 MSX1 NAGA LIG4 AR COL1A1 ERCC2 BEST1 CYP11B2 FOXC1 AGT CYP2C9 COL10A1 EXT1 DSP PLP1 RHO MYH7 PLEC AVPR2 SERPINA1 CRYAB RLBP1 CTLA4 RPS6KA3 HTT ALOX5AP EWSR1 F9 FOXP3 F7 PAX2 SLC34A1 PAX6 ALPL EP300 COL1A2 VHL IFNGR1 MECP2 CTSC MXI1 CYP19A1 JAK2 KIT CHEK2 LMNA STAT5B SCN5A TP63 CDH1 FGF23 CP PSEN1 BDNF COL2A1 GNRHR KCNQ2 ABCC8 HTR2A PITX2 ROR2 FGFR3 CASP10 KRT16 APOA2 KRT10 CACNA1A EDN3 LAMA3 SOX10 ADRB1 ELN DMD EYA1 HRAS SOD1 DNAI1 MTR BRAF MSH6 GJA1 PMS2 TNFRSF11A GATA1 PRPH DCTN1 PEX1 KCNH2 VAPB IL2RG AXIN2 MAPT USH2A SPTB MITF F5 COL11A1 SHH RUNX2 ATP1A2 RYR2 NOS3 CFTR HFE CHRNA4 KNG1 KCNQ1 CXCR4 CBS PAFAH1B1 FOXL2 FBLN5 NECTIN1 EFHC1 MYH9 MET KRT1 DBH GNAS MEN1 FGA SLC2A2 LEMD3 PAX3 FGFR1 HOXA1 TF NRL APP RUNX1 NF2 SPINK5 RB1 CFI L1CAM PDGFB PTEN FGB RPGR NPHP1 NQO1 PRKAR1A SOX9 UMOD NOD2 GLI3 HPRT1 HOXD13 GSS ADA MTRR MYF6 APOE TBP NLRP3 RASA1 WFS1 ELANE PDHA1 BRCA1 CHM IRF1 ADRB2 TP53 CYP2C19 G6PD PLG ESR1 HR CFH IHH GUCY2D STAT1 SOX3 KLF6 ABCB4 MLH1 GDF5 PPOX TGFBR2 FGFR2 NSD1 GCK GPC3 MSX2 RET BSCL2 FGD1 MAD1L1 SLC3A1 FGG TIMM8A PRKAG2 TPM2 GHR DYSF TTR FH EDNRB REN MPO PDGFRA COMP IL10 BCL10 PTCH2 NKX2-5 BTK NBN CFD ACE SH2D1A ENPP1 TBCE HMGA2 FAS LPP CACNA1S ECE1 PDGFRB PTH1R ALOX5 RHAG KRIT1 WT1 FBN1 POR COL3A1 WAS CIITA NEU1 THBD IL13 CCND1 COL7A1 SLC4A1 PPARG PLA2G7 PRKN LHCGR MYOT BCOR AGRP SNCA F2 APC ATP7A TG FLNA PQBP1 NR0B1 BCS1L BAX ABCA1 CTNNB1 POMT1 MVK LRP5 GYPC CYP11B1 APOB MINDY4 FTL CD36 TPO INSR STK11 JAG1 NDUFV1 C6 PGK1 TPM3 RECQL4 PSAP GLB1 FLT4 HSPG2 CLCN5 MCM6 AMN DLD CETP ATM IFNG SPINK1 DRD5 CASP8 BRCA2 SMS TGM1 XRCC3 SMAD4 TSC1 SPTA1 CASR SLC6A8 ANK1 HEXB ALB GJB2 LBR GJB3 PEX7 DKC1 LPL NF1 PTPN11 ATP2A2 TSHR NLGN4X
Column: pone.0136300.s004.xls-Sheet1-Unnamed_4
Caption: genes. We supplied the list of essential/nonessential links and shared genes in the HDN (**S2 Table**)  The list of essential/nonessential links and shared genes in HDN.(XLS)  Click here for additional data file

Paper: PMC4547739
